Paper: PMC11711047
Source: Rummagene, which extracts columns of genes from supplementary tables. Genes are given as human symbols even where the study used another organism, and not in the table's order.

Column: CAS-116-8.nxml-TABLE_2-Reader
Genes (5): IGF2BP1, IGF2BP2, IGF2BP3, SRSF3, YTHDF2
